Gene lists read by software from the paper's tables and supplementary files (Rummagene). Names were converted to human gene symbols, whatever the organism studied; row order is not kept.

Genes (7): CAT, TNNT1, GAPDH, MRC1, CCR7, TNMD, IL10
Column: sciadv.adm7164.nxml-Table_1-Target_gene

Paper: PMC11042749
